Paper: PMC9778031
Gene lists read by software from the paper's tables and supplementary files (Rummagene). Names were converted to human gene symbols, whatever the organism studied; row order is not kept.

Column: entropy-24-01793.nxml--Rates
Caption: reactions and exchange with the exterior distribution. The full reaction scheme is provided in **Table 1**  BZR Reaction NetworkK1K2K3K4K5K6K7K8
Genes (5): KRT1, KRT3, KRT4, KRT5, KRT7
